Paper: PMC8572768
Source: Rummagene, which extracts columns of genes from supplementary tables. Genes are given as human symbols even where the study used another organism, and not in the table's order.

Column: JCMM-25-10279-s002.xls-Supplementary_Table_1-Unnamed_4
Caption: an in‐house designed panel spanning a 1.89‐Mb genomic region and including 468 genes (Table **S3**)  Table S1‐6  Click here for additional data file
Genes (297): CD274, ERBB3, TOP1, EP300, SDHC, IRS2, KDM5A, CHEK2, CD79A, GNAQ, MCL1, GATA1, NTRK3, JAK1, EPHA5, FGFR1, BLM, PBRM1, DAXX, KDR, DICER1, ARAF, CTNNB1, PREX2, NTRK1, SOX9, KDM6A, CDK4, RNF43, CCNE1, TNFAIP3, SMAD3, NOTCH1, SEL1L3, TGFBR2, SMAD4, PIK3CB, BRAF, CDKN1B, TNFRSF14, MSH6, TET2, MLH1, MYCL, FAS, ETV1, FLT1, NKX2-1, DIS3, CREBBP, EPHA3, ERBB2, AKT2, CYP2B6, IGF2, PIK3CA, RAD54L, FLCN, STK11, EWSR1, CATSPERT, MAP2K4, FGFR4, CBFB, EZH2, MYC, SMAD2, FANCD2, VHL, TERT, BCOR, SMO, SRC, MAP2K1, FUBP1, BARD1, BRIP1, PTPN11, PIK3CG, NSD2, PTEN, GSK3B, PRKN, MPL, GNA11, TBX3, AMER1, BCL2L1, HGF, RAC1, PLCG2, FH, MITF, ALOX12B, HLA-C, CYLD, MRE11, ABL1, CSF1R, MAP3K1, SF3B1, AKT3, CARD11, PIK3C2G, CDK12, MDM2, CALR, MED12, ERCC4, BRCA1, DDR2, SMARCB1, KDM5C, NRAS, MSH2, CDK8, CD79B, MET, PPP2R1A, CSF3R, PTCH1, CDKN2A, SETD2, BAP1, B2M, PRDM1, TSHR, LYN, H3-3A, ATR, NF2, KMT2A, KRAS, IL7R, GRIN2A, FANCA, KIT, ESR1, CRKL, ETV6, KMT2C, INHBA, PALB2, CDC73, SOX2, HLA-A, AKT1, POLD1, AXL, FGF3, IGF1R, CDKN2B, SPOP, FANCG, MYD88, RAD52, ROS1, CIC, MEN1, TMPRSS2, SIPA1L2, MYCN, SDHD, POLE, FGFR3, ERG, XPC, CUL3, PIK3R1, HRAS, PDCD1, HLA-B, TENT5C, ERCC2, RUNX1, PIK3R2, TSC2, MAP2K2, PDGFRB, RAD51B, DNMT3A, MTOR, PDCD1LG2, PPARG, RET, NBN, NUP93, VEGFA, NOTCH3, IDH2, CCND1, GNAS, TP53, PRKAR1A, GNA13, RICTOR, SUFU, MSH3, AURKA, FBXW7, CEBPA, RAF1, JUN, RPTOR, MUTYH, GATA3, ATM, CDK6, BTG1, ARID1B, RAD21, NSD1, AURKB, NTRK2, RAD51, CTCF, PMS2, NFKBIA, TSC1, NF1, APC, CXCR4, AR, RAD50, ARID2, NFE2L2, RARA, SMARCA4, PARP1, U2AF1, INPP4B, ID3, CDKN2C, ERBB4, GATA2, FGF4, MDM4, STAT3, EGFR, SDHA, CDKN1A, LMO1, FANCC, CHEK1, CBL, FLT3, HNF1A, NOTCH2, PIGF, MAPK1, SOCS1, BTK, FGF19, ALK, XPO1, EPHB1, CCND2, NSD3, DOT1L, RB1, FOXP1, STAG2, DPYD, ARID1A, PAX5, ASXL1, KMT2D, RBM10, JAK3, IKBKE, SYK, RAD51D, BCL2, BRD4, GLI1, EPHA7, GMEB1, FGFR2, CASP8, WT1, AXIN1, FOXL2, CDH1, FAT1, ERRFI1, SDHB, KEAP1, FLT4, CCND3, BRCA2, IDH1, PDGFRA, NT5C2, JAK2, ERCC1, ATRX, SPEN

Column: JCMM-25-10279-s002.xls-Supplementary_Table_3-Table_S3_Genes_captered_in_panel_for_cancer_patients
Caption: an in‐house designed panel spanning a 1.89‐Mb genomic region and including 468 genes (Table **S3**)  Table S1‐6  Click here for additional data file
Genes (467): CYLD, MTF1, CRKL, APC, PREX2, AKT1, CDKL3, ARID1A, BAP1, DOCK11, GNAS, GATA2, GMEB1, BTG1, BTF3, CCND1, ABCB1, BRAF, RRP1B, NFE2L2, MYCL, STAG2, ESR1, LONRF3, PPARG, UTY, CARD11, MSH2, PAX5, ATIC, OTOS, ARID2, FGF16, CDKN1A, LYN, ACOT13, LEPR, GNA13, STMN1, IRF6, KIT, ABL1, P2RY8, FAM149A, CATSPERT, BLM, CASP8, STAT3, PTCH1, SMO, PIK3CA, PIK3CG, CAST, MLH1, PIK3R2, PLEKHA1, WT1, IARS1, UPF2, FUBP1, ERRFI1, FANCA, KIAA1210, H3-3A, TNFAIP3, CTCF, TXNRD1, IL7R, CBR3, MYC, SPOP, CSF1R, TSN, ERI1, PRDM1, NF1, XPC, GATA3, EPHB1, KDM5C, ERCC2, CYP2B6, TRA2A, LMO1, NTRK1, TECPR2, SDHA, MYADM, CYP2C19, LRP2, CDKN2B, HLA-C, FOXL2, TNFSF13B, ULK4, PLEKHH2, ID3, FH, AURKA, SOCS1, MRPL19, SLCO1B3, U2AF1, FLOT1, HYOU1, KRAS, MTR, HNF1A, BRIP1, GSTA1, ATRX, SUFU, PRPF39, SF3B1, IKBKE, SLC22A2, TSC1, PNO1, SMARCA4, CEP120, PARP1, CDC73, GRIN2A, SNX6, CALD1, ACADSB, MED19, CHEK1, IGF2, NT5C2, TSC2, RNF19A, CDK8, CYP2D6, MDM2, ARL6IP6, HRAS, ZZZ3, CCND3, TP53, CTNNB1, TNRC18, CPLANE1, PIK3R1, NEO1, PTPN11, NTRK3, RBM10, MAP3K4, NOTCH3, PRKAR1A, STK11, ERCC4, HSPA5, SLCO1B1, MIA2, TGFBR2, GATA1, MAP4K5, SYK, XRCC1, RHOT1, TBX3, ERBB3, RNF43, NAB1, RAD51, TRIM24, SPEN, LRRC34, ZBBX, RABGAP1L, CDA, KMT2D, C8orf34, AKT2, INPP4B, RAF1, VSIG10, FGFR4, FGF3, AKT3, MMP16, NUP93, IRF8, BRD4, SEMA3C, RET, FGFR1, MUTYH, FANCC, BARD1, TAF15, RB1, SDHC, UGT1A1, FBXW7, BCL2, EIF4G3, NPM1, SOX9, GANC, RICTOR, GNAQ, SUGCT, DAXX, CEBPA, LAMA3, AK7, EGFR, MAP3K1, STRBP, FGFR3, SDHD, RAD21, ITGAL, CBL, ALOX12B, MYCN, TNKS, GNA11, EP300, RAD54L, IDH1, TPH1, SIPA1L2, BRCA2, ERG, NFKBIA, RAD51B, CBR4, RYR2, SETD2, NBN, FLCN, VHL, ARID4A, AXIN1, SLC31A1, KDM6A, ERCC1, COX18, CBFB, DICER1, GABRP, HCAR2, MALT1, HLA-B, CD79A, FMO1, FANCD2, RAD52, FLT3, ARID1B, MAP2K4, FOXP1, FGF19, ERBB4, TMPRSS15, DSCAM, PALB2, ID2, TOP2B, ZNF711, RPTOR, PTEN, CD40, ANKRD46, CCNE1, CNKSR3, ABCA8, MTRR, CDKN1B, RAD50, RRM1, TNFRSF14, MEIS1, MITF, NFXL1, ZDHHC17, PPP2R1A, SOX2, CDK6, HNF4A, PBRM1, MTHFR, UBE2E3, RAD51C, ATR, KDM5A, NCOA6, ABCA13, IRS2, RBM27, PIK3C2G, KPNB1, FLT4, BCL2L1, SLIT1, PAPOLG, MRE11, CYP19A1, GLI1, CDKN2A, SOD2, MTOR, KEAP1, CRLF2, KDR, ERBB2, CDH1, TOP1, PIK3CB, PDGFRA, EPHA5, SHROOM3, NOTCH2, MED12, ROS1, HLA-A, HSPA4, DHFR, CYP2C8, EPHA3, ASH1L, SDHB, RIPK2, CALM2, DIAPH1, JAK3, PLCG2, CSF3R, RARA, EZH2, ATM, KMT2A, EXOSC8, AMER1, HGF, JAK1, SMAD2, JAK2, CAB39, DOT1L, TERT, NTRK2, CHD1, PDCD1LG2, CCND2, POLD1, ARAF, SMAD3, ETV1, CD274, CYBA, CALR, GSK3B, NR1I3, MDM4, MYD88, ZNF805, EPHA7, AURKB, NSD3, INHBA, VEGFA, AXL, NSD2, SRC, IKZF1, MET, FAT1, CDK12, KMT2C, GPM6A, NOTCH1, UMPS, PAQR8, MPL, ASXL1, COA8, MYO10, RUNX1, TMEM67, BRCA1, SMAD4, RAD51D, CIC, FAS, MAPKAP1, FGFR2, CDKN2C, MSH3, DDR2, DEPDC5, EWSR1, CD79B, ANO1, FLT1, SUCLG1, XPO1, ETV6, PDGFRB, DNMT3A, DPYD, CDO1, POLE, NSD1, TSHR, HAUS2, PIGF, CYFIP1, GALNT14, SMARCB1, SASH1, CDK4, PTPRJ, NKX2-1, REL, HSPA1B, CXCR4, BTK, MAP2K2, ALK, MEN1, CHEK2, AR, ARMC5, MSH6, NUP85, TET2, TMPRSS2, IRF4, KPNA4, DIS3, BCOR, ARHGAP4, ARHGAP6, ALG9, MAPK1, MAP2K1, C22orf23, RAC1, IGF1R, PRKN, JUN, FGF4, CREBBP, PURA, CNOT8, EML4, PMS2, TBC1D8B, CUL3, GSTP1, IDH2, GSTM1, PDCD1, NRAS, PRKCI, FANCG, MCL1, NF2, SEL1L3, BRS3, B2M, TENT5C

Column: JCMM-25-10279-s002.xls-Supplementary_Table_4-Table_S4_Genes_captered_in_panel_for_asymptomatic_individuals
Caption: an in‐house designed panel spanning a 1.89‐Mb genomic region and including 468 genes (Table **S3**)  Table S1‐6  Click here for additional data file
Genes (118): TSC1, FLT4, AR, MLH1, CCND2, RET, CTNNB1, NT5C2, GSTP1, CDA, FLT3, CYP2D6, XRCC1, EGFR, CCND1, JAK2, BRCA2, APC, PIK3R1, FBXW7, FGFR1, POLE, MSH3, RRM1, SMAD4, CCND3, FLT1, MSH2, RB1, SDHC, CDK4, B2M, SDHA, MAP2K1, MAP2K2, IDH2, PIK3CA, ERRFI1, FGFR2, UGT1A1, KRAS, KIT, NR1I3, ROS1, DDR2, DPYD, ERCC2, IDH1, NOTCH1, ERCC1, AKT2, SLC22A2, MEN1, BRCA1, MTOR, ATM, NTRK3, ERBB4, GNA11, SDHD, CYP2C8, SLIT1, NTRK2, SEMA3C, SDHB, ERBB3, RICTOR, ERBB2, XPC, FGFR3, ARAF, PTEN, CYP19A1, EML4, MTHFR, ARID1A, RAC1, STK11, GNAQ, C8orf34, MAPK1, MSH6, SLCO1B3, VEGFA, NF2, GALNT14, SLCO1B1, KDR, PDGFRB, PTCH1, CSF1R, AKT3, ESR1, JAK1, ALK, NF1, MYC, ATIC, PIGF, ABCB1, MET, NTRK1, UMPS, CDKN2A, AKT1, TP53, TSC2, SLC31A1, PMS2, PDGFRA, HRAS, BRAF, TERT, CDK6, HNF4A, NRAS, SOD2, SMO

Column: JCMM-25-10279-s002.xls-Supplementary_Table_6-Unnamed_4
Caption: an in‐house designed panel spanning a 1.89‐Mb genomic region and including 468 genes (Table **S3**)  Table S1‐6  Click here for additional data file
Genes (17): EGFR, SMAD4, TP53, KIT, FGFR3, BRCA1, BRCA2, PMS2, PTEN, NRAS, RB1, MSH2, MLH1, KRAS, ERBB2, MSH6, IDH1
